Paper: PMC11234641
Source: Rummagene, which extracts columns of genes from supplementary tables. Genes are given as human symbols even where the study used another organism, and not in the table's order.

Column: 12967_2024_5467_MOESM1_ESM.csv--Symbol
Genes (20): APC, BRAF, CDKN2A, CTNNB1, ERBB4, FBXW7, FGFR2, GNAQ, GNAS, HRAS, IDH1, IDH2, KRAS, NRAS, PIK3CA, PTEN, RB1, SMAD4, STK11, TP53

Column: 12967_2024_5467_MOESM2_ESM.csv--Genes
Genes (100): AKT1, AKT2, AKT3, AR, ARID1A, ATM, ATR, ATRX, AXL, BAP1, BRAF, BRCA1, BRCA2, CBL, CCND1, CCND3, CCNE1, CDK12, CDK4, CDK6, CDKN1B, CDKN2A, CDKN2B, CHEK1, CHEK2, CREBBP, CSDE1, CSF1R, DDR2, ERBB2, ERBB4, ESR1, FANCA, FANCD2, FANCI, FBXW7, FGF19, FGF3, FGFR1, FGFR3, FLT3, GATA2, GNAS, H3C2, HRAS, IDH2, IGF1R, KIT, KRAS, MDM2, MET, MLH1, MRE11, MSH2, MSH6, MTOR, MYC, MYCL, MYCN, NBN, NF1, NF2, NFE2L2, NOTCH1, NOTCH2, NOTCH3, NRAS, NTRK1, NTRK3, PALB2, PDGFRA, PDGFRB, PIK3CA, PIK3CB, PIK3R1, PMS2, POLE, PTCH1, PTEN, PTPN11, RAD50, RAD51, RAD51B, RAD51D, RB1, RET, RHOA, RICTOR, RNF43, SETD2, SLX4, SMAD4, SMARCA4, STK11, TERT, TOP1, TP53, TSC1, TSC2, U2AF1

Column: 12967_2024_5467_MOESM3_ESM.csv--Gene_ID
Genes (72): AKT1, AKT2, AKT3, AR, ATM, ATR, ATRX, BAP1, BRAF, BRCA1, BRCA2, CCND1, CCND2, CCND3, CCNE1, CDK12, CDK6, CDKN1B, CDKN2A, CDKN2B, CHEK1, CREBBP, EGFR, ERBB2, FANCA, FANCD2, FANCI, FBXW7, FGF19, FGF3, FGFR1, FGFR3, FLT3, IGF1R, KRAS, MDM2, MDM4, MET, MLH1, MRE11, MSH2, MSH6, MYC, NBN, NF1, NF2, NOTCH1, NOTCH2, NOTCH3, NTRK1, NTRK2, NTRK3, PALB2, PDGFRB, PIK3CA, PIK3CB, PIK3R1, PMS2, POLE, PTCH1, PTEN, RAD51, RAD51C, RB1, RICTOR, SETD2, SLX4, SMARCA4, STK11, TERT, TSC1, TSC2

Column: 12967_2024_5467_MOESM6_ESM.xlsx-KRASvsWT-Gene
Genes (517): ABCA1, ABCA7, ABCB9, ABCC3, ABCC4, ABHD17A, ABLIM3, ACSL6, ADA2, ADAT3, ALDH16A1, ALDOA, ALDOB, ALG14, ANKHD1-EIF4EBP3, ANKRD6, ANTKMT, ANTXR1, ANXA10, ANXA2, AP1G2, AP1M2, APBA2, ARC, ARL10, ARL11, ARMC1, ARRDC1, AS3MT, ASAP1, ATAD2, ATP10A, ATP2A3, ATP2C2, ATP5F1D, ATP6V1C2, ATP7B, ATRN, B3GALT5, BACE1, BAIAP2L2, BBC3, BBLN, BEST4, BICC1, BIN3, BLACAT1, BMP4, BOLA2, C14orf132, C15orf62, C1QTNF7, C2orf69, C8orf58, CADM1, CADPS, CAP2, CAPN12, CCDC110, CCDC152, CCNH, CCNP, CDC42EP2, CDC42EP5, CDH2, CDKN1A, CENPP, CEP72, CES1, CFL2, CHL1, CHP1, CHST15, CITED2, CKMT2, CLDN11, CLIC3, CLIC6, CMPK2, CNTN1, COL17A1, COL8A2, CORO1A, CPLX1, CPS1, CPXM2, CREBRF, CRYAB, CTSE, CXADR, CXCL10, CYP4F12, CYS1, CYSTM1, DCN, DDX60, DEGS2, DENND6B, DGKA, DHRS9, DIPK2A, DMPK, DMTN, DNAJC17, DNALI1, DOK6, DPY19L4, DPYSL3, DTX2, DUOX2, DUOXA2, DUSP15, DUSP4, DZIP1, E2F5, ECM1, ECM2, ECPAS, EDIL3, EFR3A, EGR2, EIF3C, EIF3CL, ENO3, ENPP1, ENTPD2, ERCC5, ERICH5, ERN2, ERO1B, ERP27, ETNK2, EYA2, EZR, FAAP20, FAIM2, FAM161B, FAM169A, FAM171B, FAM178B, FAM216A, FAM217B, FAM91A1, FBXL3, FCGBP, FDFT1, FEZF1, FHOD1, FIBIN, FIGNL1, FOXL1, FSIP2, FST, FXYD6, FZD6, FZD7, FZR1, GAK, GALNT18, GCH1, GJC2, GLRX, GLT8D2, GNB4, GOLGA6L9, GPC6, GPM6B, GPR160, GPX7, GRAMD1B, GRB14, GREP1, GSR, GTF3C1, GUCY1A2, HACD4, HBA1, HBA2, HELZ2, HERC5, HES1, HIPK3, HLTF, HMBOX1, HMGA1, HNRNPA1L3, HOXB5, HOXB6, HOXB8, HP, HPCAL1, HR, HRCT1, HS3ST3B1, HSD11B2, HSD17B6, HSF4, HSPA13, HSPA1A, HYCC2, IER5, IFI44L, IFIT1, IFIT2, IFIT3, IFNAR1, IFT56, IGDCC4, IGFL4, IGLL5, IGSF9B, IL6ST, INF2, INPP1, INTS10, ISYNA1, ITGA11, ITGA4, ITGA7, ITGA9, ITGAV, ITGB4, ITGB8, JCHAIN, JMJD7, JMY, JSRP1, KCNN4, KCNT1, KIF5C, KLHL11, KLHL4, KLK10, KRABD3, KRT17, KRT18, KRT8, LAMB3, LANCL1, LAPTM4B, LBH, LENG8, LGR4, LIF, LPAR6, LPCAT4, LRCH2, LRRC15, LRRC8A, LRRK2, LRRN2, LTB4R, LUM, LY6E, LYPLA1, LYZ, MAD1L1, MAGIX, MAMLD1, MAP1S, MAP4K3, MAP9, MAPK8IP3, MAPT, MARCKS, MATN2, MBTD1, MCMDC2, MCOLN1, MCOLN3, MDFI, MED16, METRN, MFAP3L, MGARP, MGLL, MICALL2, MIER2, MINPP1, MLPH, MNMIP1, MPST, MSRA, MST1R, MT-CYB, MT1X, MTDH, MTERF1, MTTP, MUC2, MUC5B, MX2, MYBPC1, MYO7B, MYRIP, MZT2A, NAP1L3, NBEAL1, NCOA2, NDUFS7, NEURL3, NICOL1, NLRP2, NOL3, NOTUM, NOXA1, NPDC1, NRK, NTHL1, NUDCD1, NXF3, NXT2, OLFML1, OSGIN2, OTUB2, OTUD6B, P2RY11, PADI1, PADI2, PAQR6, PARD6B, PCDH7, PCDHAC2, PCDHGA1, PDE3A, PDGFC, PDGFD, PDIA2, PDLIM3, PDP1, PHF6, PHLDA1, PHLDA2, PHLDB2, PHYHIPL, PIEZO1, PIK3C2A, PIPOX, PKD2, PLCH2, PLEKHF2, PLSCR4, PM20D2, PNMA8A, PPP1R3D, PPP2R2C, PRAG1, PRAME, PRKD3, PRNP, PRR22, PRR36, PRRC2A, PRSS3, PTGS1, PXN, QTRT1, RAD21, RAD9B, RAPGEF3, RASSF2, RB1CC1, RBM7, RBPMS, RCN2, REEP4, REG1A, REG4, RGN, RGPD1, RGS4, RHBDF1, RHOT2, RICTOR, RINL, RNF139, RNFT1, RPL18, RPL36AL, RPS15, RPS2, RPS27L, RPS6KA6, RRAS, RSAD2, RUNX1T1, S100A14, S100A16, SAA2, SAFB2, SAMD13, SC5D, SCD5, SEC16B, SEC31B, SEMA3C, SEMA6D, SFN, SH2D4A, SHC2, SIGLEC15, SLC13A3, SLC25A32, SLC26A2, SLC2A1, SLC44A4, SLC45A3, SLC67A1, SLC6A4, SLC6A8, SLC75A1, SLC7A11, SMIM10, SMOX, SNAPC2, SNX13, SNX18, SORCS2, SOX6, SOX8, SP4, SPATA17, SPATA18, SPATA6L, SPTBN5, SQLE, SREBF1, SREK1IP1, SRGAP2C, STAT1, STC2, STMN3, STOX1, STXBP2, SULT1A4, SUSD3, SUSD4, SV2A, SYCP2, SYNDIG1, SYTL1, TAF4B, TBC1D3L, TBL1XR1, TBL3, TBXAS1, TCEAL7, TENM4, TESC, TFEB, TFF1, TFF2, TIFA, TJP3, TLR7, TM4SF4, TMEM25, TMEM65, TMEM67, TMEM71, TMUB1, TNFRSF10A, TNFRSF10B, TNFRSF6B, TNFSF9, TNNT1, TNRC6C, TOR4A, TP53INP1, TPGS1, TPSG1, TRABD, TRAM1, TRAPPC5, TRIL, TRIOBP, TRMT61B, TRPM4, TSPO, TSPYL5, TTC9, TWSG1, TXN, TYK2, TYW1B, UBE2Q2, UBXN6, UNC13D, UST, WFS1, WHRN, WT1, YY2, ZBTB10, ZBTB41, ZC2HC1A, ZDHHC11, ZDHHC12, ZDHHC23, ZFHX4, ZFP82, ZFPM1, ZG16B, ZHX1, ZMYM1, ZNF12, ZNF287, ZNF304, ZNF367, ZNF471, ZNF550, ZNF623, ZNF710, ZNF772, ZNF853, ZNF92, ZNG1A

Column: 12967_2024_5467_MOESM6_ESM.xlsx-BRAFvsWT-Gene
Genes (301): AADAC, ABAT, ABCA1, ABCA13, ABCA3, ABLIM3, ADAMTSL3, ADAMTSL5, ADAT2, AGR2, ALDH3B1, ALOX5, ALPI, AMN, ANG, ANTKMT, ANXA10, ANXA2R, AOAH, APCDD1, ARHGAP23, ARHGAP44, ARHGDIG, ARL15, ARX, AS3MT, ATP9A, AXIN2, AZIN2, B3GALT5, BACE2, BCL2L14, BEST4, BNIP3, BOLA2, BSG, BTN1A1, C19orf38, CAB39L, CABP4, CAMK1D, CAPS, CCDC136, CCDC170, CCDC68, CCNP, CD55, CD82, CDCA2, CDIP1, CDKL3, CEL, CEP15, CES1, CHP1, CHST10, CHST5, CKMT2, CLDN14, CLSTN2, CLTB, CPLX2, CREB3L1, CREG2, CST2, CTSE, CTTNBP2, CYP3A4, CYSTM1, DEGS2, DEPDC4, DMD, DNAH2, DNMT3B, DOCK5, DPY19L4, DPYSL2, DUSP4, EIF5AL1, EMC9, ENPP3, EPDR1, EPHA4, EPHB1, EPHB2, EPM2AIP1, EPPK1, ERP27, ERVMER34-1, EXOC3L4, EYA2, EZR, F5, FAM117A, FAM217B, FBP1, FEZF1, FITM2, FNDC3B, FOXL1, FZD6, FZD7, GALNT5, GALNT8, GBGT1, GBP2, GCHFR, GGH, GPR160, GRAMD1B, GRM8, GSPT2, GVQW3, HDGFL3, HDX, HIPK3, HSD17B2, HSD17B6, HSPA4L, HUNK, IL1R2, INF2, INPP1, IQGAP2, JCHAIN, JSRP1, KAZALD1, KCNK1, KLHL35, L3MBTL4, LANCL1, LCK, LIPH, LPCAT4, LRMDA, LTN1, LY6G6D, MAOB, MAP7D2, MARCO, MCMDC2, MED13, METTL27, MICALL2, MLPH, MPV17L, MS4A8, MSRA, MUC12, MYBPC1, MYOM2, MYRIP, NALF2, NINL, NKD1, NOXA1, NRCAM, NRGN, NT5E, NUCB2, NXF3, NXPE4, OLFM2, ONECUT2, OTC, OTX1, OXGR1, OXR1, PAQR6, PCBP3, PCDH20, PGAP4, PGBD4, PHF6, PIERCE1, PIPOX, PITPNC1, PIWIL1, PLA2G2A, PLAGL1, PLAGL2, PLCB3, PLCB4, PLLP, POFUT1, PON3, POU2AF3, PPP1R3D, PRDM8, PRELP, PRSS2, PSTPIP2, PTPN7, PTPRD, PTPRO, RAI2, RASA3, RASGEF1A, RBM11, REEP1, REEP4, REG4, RGMB, RGN, RGPD1, RHOF, RNASE1, RNF43, RNLS, RPS27L, RRS1, RUBCNL, S100A16, SCIN, SCUBE2, SEMA3C, SEMA5A, SEMG1, SERF2, SERTAD4, SGK3, SHROOM4, SKIL, SLC1A1, SLC26A2, SLC26A3, SLC30A2, SLC4A8, SLC51A, SLC5A1, SLC5A6, SLC6A6, SLC6A8, SLC7A6, SLC9A3, SMIM10, SOX8, SP6, SPATA18, SPINK4, SRD5A3, SREK1IP1, STC2, STK38L, STYK1, SUSD3, SYTL1, SYTL5, TAF4, TBC1D5, TBC1D8, TBX18, TBX6, TBXAS1, TCF7, TCIRG1, TFCP2L1, TFF1, TFF2, TFRC, TIGD7, TM4SF4, TMEM150C, TMEM47, TMEM67, TPGS1, TRIM7, TRPM6, TTC9, TTPAL, TYW2, UGT2B7, ULBP2, UPP1, VANGL2, VAV3, VSTM2L, VWA2, WARS1, WASF3, YY2, ZBTB10, ZDBF2, ZFP28, ZFPM1, ZMYND15, ZNF280B, ZNF285, ZNF43, ZNF439, ZNF471, ZNF483, ZNF503, ZNF518B, ZNF519, ZNF610, ZNF772, ZNF773, ZNF853, ZNF880, ZNRF3

Column: 12967_2024_5467_MOESM6_ESM.xlsx-KRASvsBRAF-Gene
Genes (177): ABCA3, ABCC3, ACSL5, ADGRG1, ADH6, ALDH3A1, ALDH4A1, ALPI, AMOT, APCDD1, AQP5, ARHGDIG, ASIC1, ASPSCR1, ATP10B, ATP6V0A1, AXIN2, BAG2, BLACAT1, BMP4, BST2, BTN1A1, BTNL9, C19orf38, CAPN12, CAPN6, CAPS, CCDC152, CCDC57, CCDC68, CCDC9B, CCL24, CD109, CEACAM5, CEACAM6, CHFR, CIMIP2C, CNTNAP2, CPS1, CRYAB, CST1, CXCL10, CXCL11, CYP3A4, DACT2, DAPK1, DDX60, DEPDC1, DNTTIP1, ECM1, EDAR, EDN2, EFNA3, ENGASE, ENPP3, EPDR1, EPHB2, EPS8L1, ESCO1, FAM178B, FAM216A, FAXDC2, FER1L6, FITM2, GBP1, GBP4, GJC2, GPR153, GPX2, GRAMD1A, GREP1, GRM8, GVQW3, HLA-DPA1, HLA-DQB1, HS3ST3B1, HSD11B2, HSPA4L, HUNK, ID1, IFFO2, IFI16, IFIT1, IFIT2, IFIT3, IGFL4, IL17RD, INHBB, IRS1, KATNIP, KLHL35, KLK6, KRT6A, LGR4, LHFPL7, LIME1, LIPT2, LTB4R, LYPD3, MAMLD1, MAPRE3, MCOLN3, MGAT5, MISP3, MNMIP1, MT-CYB, MT-ND1, MT-ND2, MT-ND4L, MT-ND5, MT-ND6, MUC12, MUC5AC, MYH7B, NEK5, NKD1, NOTUM, NOXO1, OSBP2, OSR2, PADI1, PAG1, PCBP3, PDE5A, PELI2, PKD1, PLCB4, PNMA2, PON3, PPM1K, PPP2R2C, PRSS2, PRSS22, PRSS35, PSTPIP2, PTPRD, PTPRO, RHBDL1, RNF43, RNLS, RPS6KL1, RSAD2, RTEL1, RUBCNL, RUMY2, SCIN, SCRN2, SEC16B, SH3KBP1, SHROOM4, SLC35E4, SLC5A1, SLC6A6, SLC7A6, SLC9A7, SP6, STK31, SUSD4, TCF7, TELO2, TFCP2L1, TGFBI, THADA, TIGD7, TMOD2, TNFRSF6B, TP73, TRIL, TUBAL3, UGT1A6, ULBP2, UNC13D, UST, WFDC3, WFS1, ZMYND15, ZNRF3

Column: 12967_2024_5467_MOESM6_ESM.xlsx-both_KRASvsBRAF_and_BRAFvsWT-Gene
Genes (61): ABCA3, ALPI, APCDD1, ARHGDIG, AXIN2, BTN1A1, C19orf38, CAB39L, CAPN6, CAPS, CCDC68, CYP3A4, DPH2, ENPP3, EPDR1, EPHB2, FGGY, FITM2, GMEB2, GPCPD1, GRM8, GVQW3, HSPA4L, HUNK, IFFO2, INHBB, KLHL35, MAP3K20, MCEE, MGAT5, MORC4, MUC12, MYH7B, NFIX, NKD1, PCBP3, PLCB4, PON3, PRSS2, PSTPIP2, PTPRD, PTPRO, RNF43, RNLS, RUBCNL, SCIN, SHROOM4, SLC5A1, SLC5A6, SLC6A6, SLC7A6, SLC9A7, SP6, STK38, TCF7, TFCP2L1, TIGD7, ULBP2, UST, ZMYND15, ZNRF3

Column: 12967_2024_5467_MOESM7_ESM.csv--Gene_mutation
Genes (10): APC, BRAF, KRAS, NF1, NOTCH1, PIK3CA, RNF43, SMAD4, SMARCA4, TP53

Column: 12967_2024_5467_MOESM9_ESM.xlsx-Biological-Unnamed_0
Genes (7): AXIN2, BRAF, BTN1A1, BTNL9, CYP3A4, SLC7A6, YARS1

Column: 12967_2024_5467_MOESM9_ESM.xlsx-Biological-Unnamed_6
Genes (7): AXIN2, BTN1A1, BTNL9, CYP3A4, KRAS, SLC7A6, YARS1

Column: 12967_2024_5467_MOESM9_ESM.xlsx-Biological-Unnamed_12
Genes (6): AXIN2, BTN1A1, BTNL9, CYP3A4, SLC7A6, YARS1

Column: 12967_2024_5467_MOESM10_ESM.pdf-2-Variabel
Genes (29): APC, ARID1A, ATM, ATR, ATRX, BRAF, BRCA2, CREBBP, FBXW7, GNAS, KRAS, MSH2, MSH6, NF1, NOTCH1, NOTCH2, NOTCH3, NRAS, PIK3CA, POLE, PTCH1, RAD50, RB1, RNF43, SERPINA5, SETD2, SLX4, SMARCA4, TP53

Column: 12967_2024_5467_MOESM10_ESM.pdf-4-Variabel
Genes (10): ARID1A, BRAF, MSH6, NOTCH1, PIK3CA, RNF43, SERPINA5, SMAD4, SMARCA4, TP53

Column: 12967_2024_5467_MOESM10_ESM.pdf-5-Unnamed_0
Genes (21): APC, ATM, ATR, ATRX, BRCA2, CREBBP, FANCA, FBXW7, FLT3, GNAS, MSH2, NF1, NOTCH2, NOTCH3, NRAS, POLE, PTCH1, RAD50, RB1, SETD2, SLX4

Column: 12967_2024_5467_MOESM10_ESM.pdf-6-Gene
Genes (20): ANXA10, ARX, CEL, CPLX2, CTSE, FEZF1, LY6G6D, MAP7D2, NALF2, NXPE4, PCDH20, PTPRO, REG4, SEMG1, SLC30A2, SPINK4, TFF1, TFF2, TM4SF4, VAV3

Column: 12967_2024_5467_MOESM10_ESM.pdf-7-GRM8
Genes (5): CAPN12, IGFL4, NOTUM, RUBCNL, TFCP2L1
